Gene lists read by software from the paper's tables and supplementary files (Rummagene). Names were converted to human gene symbols, whatever the organism studied; row order is not kept.

Genes (8): ATP5PF F10 F2 F3 F5 F7 F8 F9
Column: 13071_2022_Article_5252.nxml--Generation
Caption: on a rat chow-based diet used to maintain our principal colony. We placed ~ **2**  Progeny hatch rates for Ae. aegypti intergenerationally reared on protein–sugar mealsF0F1F2F3F4F5F6F7F8F9F10

Paper: PMC9004051
